Paper: PMC3758216
Source: Rummagene, which extracts columns of genes from supplementary tables. Genes are given as human symbols even where the study used another organism, and not in the table's order.

Column: ijn-8-3227.nxml--Run
Caption: Fifteen formulations of NLCs were devised to optimize the experimental parameters, as shown in **Table 2**  Formulations of nanostructured lipid carriers loaded with both oleanolic acid and gentiopicrin by central composite designF1F2F3F4F5F6F7F8F9F10F11F12F13F14F15
Genes (10): ATP5PF, F10, F11, F12, F2, F3, F5, F7, F8, F9
